Gene lists read by software from the paper's tables and supplementary files (Rummagene). Names were converted to human gene symbols, whatever the organism studied; row order is not kept.

Genes (7): F8, F2, F9, F5, ATP5PF, F7, F3
Column: RPS-18-528.nxml--Formulations
Caption: The results of the physicochemical evaluation of ODT formulations containing TT-MMT are reported in **Table 5**  Post compressional parameters of formulations. Data are presented as mean ± SD, (n = 3)F1F2F3F4F5F6F7F8F9

Paper: PMC10568959
